Paper: PMC12484863
Source: Rummagene, which extracts columns of genes from supplementary tables. Genes are given as human symbols even where the study used another organism, and not in the table's order.

Column: 41598_2025_12412_MOESM6_ESM.docx-0-
Genes (16): PYCR2, GLUL, ASS1, NOS1, SRM, AZIN2, ASL, OAT, OTC, PRODH, ARG1, GLS, SMOX, P4HA1, SMS, ODC1

Column: 41598_2025_12412_MOESM6_ESM.docx-1-
Genes (13): CHPT1, CEPT1, CHKB, LCAT, PNPLA6, LYPLA1, PCYT1A, PLB1, PLAAT3, GPCPD1, LPCAT1, PCYT1B, CHKA
